Paper: PMC9965217
Source: Rummagene, which extracts columns of genes from supplementary tables. Genes are given as human symbols even where the study used another organism, and not in the table's order.

Column: life-13-00331.nxml--ID
Caption: **Table 3**  Blue light-induced downregulation of gene expression in human fibroblasts. Shown are significant downregulated genes (≥4×) assessed in blue light-irradiated (20 J/cm2) and non-irradiated human fibroblasts on day 10, with a total of four daily irradiations and 24 h after the last irradiation (n = 4)ACBD7LMOD1KIF20Aprocessed_transcriptprotein_codingNEK2FAM64ASAPCD2ST6GALNAC5CDC20FAM83DOXTRTROAPPLK1CENPACDKN3TNFAIP8L1DLGAP5CCNB1CCNB2CDCA8IQGAP3CEP55LMNB1GAS2L3ASPMANLNDEPDC1HMGB2BUB1CCNA2PRC1MATN2OIP5KIF20BCCNFRNF150KIF2CKNL1PSRC1BIRC5lincRNAPRR15HMMRTPX2PTTG1CDCA3NUSAP1
Genes (45): ACBD7, ANLN, ASPM, BIRC5, BUB1, CCNA2, CCNB1, CCNB2, CCNF, CDC20, CDCA3, CDCA8, CDKN3, CENPA, CEP55, DEPDC1, DLGAP5, GAS2L3, HMGB2, HMMR, IQGAP3, KIF20A, KIF20B, KIF2C, KNL1, LMNB1, LMOD1, MATN2, NEK2, NUSAP1, OIP5, OXTR, PIMREG, PLK1, PRC1, PRR15, PSRC1, PTTG1, RNF150, SACK1D, SAPCD2, ST6GALNAC5, TIPE1, TPX2, TROAP
